Source: Rummagene, which extracts columns of genes from supplementary tables. Genes are given as human symbols even where the study used another organism, and not in the table's order.

Genes (523): ABL1, ACBD5, ACIN1, ACKR3, ACTRT1, ADAMTS7, AKR1E2, ALKBH5, ALPK1, AMBRA1, ANXA5, ANXA7, APOL1, ARNT, ARSA, ARSB, ASB2, ATF4, ATF6, ATG10, ATG101, ATG12, ATG13, ATG14, ATG16L1, ATG16L2, ATG2A, ATG2B, ATG3, ATG4A, ATG4B, ATG4C, ATG4D, ATG5, ATG7, ATG9A, ATG9B, ATIC, ATP13A2, ATP1B1, ATP5IF1, BAG1, BAG3, BAK1, BAX, BCL2, BCL2L1, BECN1, BECN2, BID, BIRC5, BIRC6, BLOC1S1, BNIP1, BNIP3, BNIP3L, BOC, C1orf210, C5, C9orf72, CA7, CALCB, CALCOCO2, CAMKK2, CANX, CAPN1, CAPN10, CAPN2, CAPNS1, CAPS, CASP1, CASP3, CASP4, CASP8, CCL2, CCR2, CD163L1, CD46, CD93, CDC37, CDKN1A, CDKN1B, CDKN2A, CFLAR, CHAF1B, CHMP2A, CHMP2B, CHMP3, CHMP4A, CHMP4B, CHMP4C, CHMP6, CHST3, CISD2, CLDN7, CLEC16A, CLN3, CLVS1, COX8A, CPA3, CRNKL1, CSPG5, CTSA, CTSB, CTSD, CTSL, CX3CL1, CXCR4, DAP, DAPK1, DAPK2, DDIT3, DIRAS3, DKKL1, DLC1, DNAAF2, DNAJB1, DNAJB9, DPF3, DRAM1, DRAM2, DYNLL1, DYNLL2, DZANK1, EDEM1, EEF2, EEF2K, EGFR, EI24, EIF2AK2, EIF2AK3, EIF2S1, EIF4EBP1, EIF4G1, ELAPOR1, EMC6, EPG5, EPM2A, ERBB2, ERN1, ERO1A, EVA1A, EVA1B, FABP1, FADD, FAM131B, FAM13B, FANCC, FANCF, FANCL, FAS, FBXO7, FCGR3B, FGF14, FGF7, FGFBP1, FIS1, FKBP1A, FKBP1B, FNBP1L, FOS, FOXO1, FOXO3, FUNDC1, FUNDC2, FXR2, GAA, GABARAP, GABARAPL1, GABARAPL2, GABRA5, GAPDH, GDF5, GMIP, GNAI3, GOPC, GRID1, GRID2, H3C1, H3C10, H3C11, H3C12, H3C2, H3C3, H3C4, H3C6, H3C7, H3C8, HAP1, HAPLN1, HCAR1, HDAC1, HDAC6, HGS, HIF1A, HILPDA, HK2, HMGB1, HPR, HSF2BP, HSP90AA1, HSP90AB1, HSPA5, HSPA8, HSPB8, IFI16, IFNG, IHO1, IKBKB, IKBKE, IL24, ILRUN, IPPK, IRGM, IST1, ITGA3, ITGA6, ITGB1, ITGB4, ITPKC, ITPR1, KCNK3, KCNQ1, KIAA1549L, KIF5B, KLHL24, KRCC1, KRT15, KRT73, LAMP1, LAMP2, LAMTOR1, LAMTOR2, LAMTOR3, LAMTOR4, LAMTOR5, LARP1B, LENG9, LGALS8, LIX1, LIX1L, LMCD1, LRRK2, LRSAM1, LSM4, MAP1A, MAP1LC3A, MAP1LC3B, MAP1LC3B2, MAP1LC3C, MAP1S, MAP2K1, MAP2K7, MAP3K12, MAPK1, MAPK3, MAPK8, MAPK8IP1, MAPK9, MARK2, MBD5, MBTPS2, MDH1, MEX3C, MFN1, MFN2, MLST8, MRPS10, MRPS2, MSTN, MTERF3, MTMR14, MTMR3, MTOR, MTSS1, MVB12A, MYC, MYH11, MYLK, MYOM1, NAF1, NAMPT, NBR1, NCKAP1, NDUFB9, NEFM, NFE2L2, NFKB1, NHLRC1, NKX2-3, NLRC4, NME2, NPC1, NR2C2, NRBF2, NRG1, NRG2, NRG3, NTHL1, NUP93, OBSCN, OPTN, P2RX5, P4HB, PACS2, PARK7, PARP1, PDK1, PDK4, PEA15, PELP1, PEX13, PEX14, PEX3, PFKP, PGK2, PHF23, PHYHIP, PI4K2A, PIK3C3, PIK3CA, PIK3CB, PIK3R4, PINK1, PLEKHM1, PLOD2, PNPO, PPARGC1A, PPP1R15A, PPY, PRKAA1, PRKAA2, PRKAB1, PRKAB2, PRKAG1, PRKAG2, PRKAG3, PRKAR1A, PRKCD, PRKCQ, PRKD2, PRKG1, PRKN, PSEN1, PTEN, PTK6, PTPN22, RAB11A, RAB12, RAB1A, RAB1B, RAB23, RAB24, RAB33B, RAB5A, RAB7A, RAC1, RACK1, RAF1, RB1, RB1CC1, RBIS, RBM18, REEP2, RELA, REP15, RETREG1, RFWD3, RGS19, RHEB, RIMS3, RNF185, RNF41, RPS27A, RPS6KB1, RPTOR, RRAGA, RRAGB, RRAGC, RRAGD, RUBCN, S100A8, S100A9, SAR1A, SCN1A, SERPINA1, SERPINB10, SESN2, SFRP4, SH3GLB1, SIRT1, SIRT2, SLC1A3, SLC1A4, SLC22A3, SLC25A19, SLC35B3, SLC35C1, SLC37A4, SLC6A1, SLCO1A2, SMURF1, SNAP29, SNAPIN, SNF8, SNRPB, SNRPB2, SNRPD1, SNRPF, SNTG1, SNX14, SPATA18, SPHK1, SPNS1, SQSTM1, SRPX, ST13, STAM, STAM2, STAT2, STBD1, STK11, STK32A, STOM, STX12, STX17, SUPT20H, SUPT3H, TBC1D17, TBC1D25, TBC1D5, TBK1, TCIRG1, TEAD4, TECPR1, TECPR2, TEX38, TFEB, TIGAR, TM9SF1, TMBIM6, TMEM203, TMEM208, TMEM39A, TMEM39B, TMEM59, TMEM74, TNFSF10, TNIK, TOLLIP, TOMM20, TOMM22, TOMM40, TOMM5, TOMM6, TOMM7, TOMM70, TP53, TP53INP1, TP53INP2, TP63, TP73, TRAPPC8, TREM1, TRIM17, TRIM5, TSC1, TSC2, TSG101, TUSC1, TXLNA, UBA52, UBB, UBC, UBQLN1, UBQLN2, UBQLN4, ULK1, ULK2, ULK3, USP10, USP13, USP30, UVRAG, VAMP3, VAMP7, VAMP8, VDAC1, VEGFA, VIPAS39, VMP1, VPS11, VPS16, VPS18, VPS25, VPS28, VPS33A, VPS33B, VPS36, VPS37A, VPS37B, VPS37C, VPS37D, VPS39, VPS41, VPS4A, VPS4B, VTA1, VTI1A, VTI1B, WDFY3, WDR45, WDR45B, WIPI1, WIPI2, XBP1, YIPF1, ZCCHC17, ZFYVE1, ZKSCAN3, ZNF189, ZNF593, ZNF681
Column: Table4.xlsx-Merge-Autophagy-related_genes
Caption: Click here for additional data file

Genes (7): BIRC5, CAPS, CLDN7, CLVS1, GMIP, IFI16, TCIRG1
Column: fgene-12-820154.nxml--Gene_symbol
Caption: and TCIRG1 as DEGs to construct the formula of new risk score (Figure 1E; **Table1**)  Multivariate cox regression of DEGsBIRC5CAPSCLDN7CLVS1GMIPIFI16TCIRG1

Genes (51): ATP6AP2, ATP6V0B, ATP6V0C, ATP6V0D1, ATP6V0D2, ATP6V1A, ATP6V1B1, ATP6V1B2, ATP6V1C1, ATP6V1D, ATP6V1E1, ATP6V1F, ATP6V1H, AURKA, AURKB, BIRC5, BRCA1, BUB1, BUB1B, CASP1, CCNA2, CCNB1, CCNB2, CCND1, CDC20, CDCA8, CDK1, CENPA, CGAS, CLDN7, EPCAM, IFI16, INCENP, IRF3, KIF11, KIF20A, KIF23, KIF2C, KIF4A, MAD2L1, MYC, NDC80, NUSAP1, PBK, RACGAP1, SGO1, TBK1, TOP2A, TP53, TPX2, TTK
Column: Table3.XLSX-Supplementary_material_2-node1
Caption: Click here for additional data file

Genes (50): ATP6V0B, ATP6V0C, ATP6V0D1, ATP6V0D2, ATP6V1A, ATP6V1B1, ATP6V1B2, ATP6V1C1, ATP6V1D, ATP6V1E1, ATP6V1F, ATP6V1H, AURKB, BIRC5, BRCA1, BUB1, BUB1B, CCNA2, CCNB1, CCNB2, CCND1, CDC20, CDCA8, CDK1, CENPA, CGAS, EPCAM, IFI16, INCENP, IRF3, KIF11, KIF20A, KIF23, KIF2C, KIF4A, MAD2L1, MYC, NDC80, NUSAP1, PBK, RACGAP1, SGO1, STING1, TBK1, TCIRG1, TOP2A, TP53, TPX2, TTK, UBE2C
Column: Table3.XLSX-Supplementary_material_2-node2
Caption: Click here for additional data file

Paper: PMC8884161
